Paper: PMC3235081
Source: Rummagene, which extracts columns of genes from supplementary tables. Genes are given as human symbols even where the study used another organism, and not in the table's order.

Column: 1471-2407-11-496.nxml--Gene
Caption: Table **3**  Distribution of gene polymorphismsEGFREGFCCND1FCGR2AFCGR3A
Genes (5): CCND1, EGF, EGFR, FCGR2A, FCGR3A
